Paper: PMC6892628
Source: Rummagene, which extracts columns of genes from supplementary tables. Genes are given as human symbols even where the study used another organism, and not in the table's order.

Column: aaw3851_Data_file_S2.xlsx-Antibodies_HPA-Marker
Caption: Data file S2
Genes (28): ACTA2 AGER BCL11B CA4 CD3D CD3G CD79B CD8A CFAP263 CLEC14A DCN F13A1 GZMB GZMK IL7R ITGA8 LAMP3 MCEMP1 MSLN MYH11 PLA2G2A PRX S100A8 SCGB1A1 SNCG SPN THBD VWF
